Paper: PMC13577275
Source: Rummagene, which extracts columns of genes from supplementary tables. Genes are given as human symbols even where the study used another organism, and not in the table's order.

Column: KCCY_A_2729549_SM7139.docx-0-Supplementary_Table_1_CitK_interactome_1
Genes (253): SRSF1 HMGB2 CCL21 PAK4 SRSF2 KIF2A GABARAP STK24 DNTT GRB10 MAPKAPK5 UNG CDC40 BAIAP2 KCNAB2 PHKG2 CHTOP CAMK2D RBFOX2 TCF19 GCC1 RASA1 LSM4 WIPF1 RBIS MPG TCF25 ZCCHC10 SMARCA5 DPT EPB41L4A ADARB1 TFPI SH3RF2 PTPN6 RBM17 CCDC12 LMOD1 MCM10 CLIP3 PCLO GYS1 FGF6 GTF2I DNAJC8 MSTN DDX6 SNRPB2 RIT1 GADD45GIP1 SRPK3 PSD3 CT45A3 FAAP24 H2BC9 SURF2 BARX1 RBPJ ZKSCAN8 CSAG3 CDC42BPB SSBP3 RPS19 RBPMS RALGPS1 AURKB MPP7 CSNK2A2 TRIM21 CSNK1E DHX8 SZRD1 AHDC1 WWP2 CHEK2 PCDHGC3 SOX5 GTPBP4 ING1 IRAK1BP1 PAK6 MRPL19 FAM133B ZFC3H1 TPD52L3 ZNF808 ARNT2 TPSAB1 FGF12 NELFE MAP2K2 ICOS SSBP2 OSTF1 FAM133A AURKA PRR30 FES ZNF207 BAZ2B SCEL SHC3 EIF2S2 JHY EIF1 KCNAB1 ELOF1 SPOUT1 TRA2A UPF3A DDX47 MAGEB1 SF1 C1orf116 UBE2S MYOT MTG1 FCF1 METTL1 SPATS2 TGIF2LX PAPSS2 ABLIM1 FGFR2 NOL12 FGF16 ASPH BTK BMX PBK SRPK2 ABT1 MARK4 GNL3L TAF1B AXL CDC42BPA GSK3B PSRC1 CWC15 PICALM ZNF280B PDCD6 HOXA1 EHHADH BEND6 CACNB1 CSNK1G2 CORO2A CT45A1 CCNB3 GRB7 APOBEC3C PYGO2 FOXM1 CFAP20 PTRH2 POLB SREK1 ASXL1 PRR15 CXCL11 PIGC RITA1 GTPBP1 NTRK3 MCRIP2 HOMER2 SNRPC DHX40 PFKFB2 MECR DRICH1 SERBP1 LARP4 KDR MEOX1 FAM50A FGF4 TSSK1B PLK1 ZMYM5 CDK2 SNRPA PDLIM5 BATF2 NEK7 ATAT1 NTRK2 MOB3C RBM22 NELFA RWDD2B CTTN TBC1D22B RPL26 L3HYPDH UNKL KLF3 KIAA0930 LARP1 NAIF1 SUPT16H LATS1 C1orf174 SPHK2 PTGER3 TRUB1 GTF2E2 STK40 RPS6KB1 APEX2 CDK7 UVSSA METAP2 PATL1 DDX17 RFX5 TRIR SYT6 MAP2 ZCCHC17 DIMT1 ALKBH3 NEK6 KCTD18 PTGR3 DRG1 PQBP1 KRIT1 TMA16 MAPRE1 NOSTRIN PIM1 RAD51AP1 LENG1 APTX RPL23A NABP1 CDKL3 MACROH2A2 MAP7 SUDS3 DIDO1 MTDH KEAP1 DMTN SMTNL2 SPANXN4 HBS1L PAK1IP1 EPHA3 SH2D2A
